Source: Rummagene, which extracts columns of genes from supplementary tables. Genes are given as human symbols even where the study used another organism, and not in the table's order.

Genes (21): GRIN2A ITIH4 GPR85 CDH23 MACIR LSAMP NFIA KCNF1 ANKRD11 NUBPL TOM1L2 STAG1 FAM53B ZNF789 EPHA3 PSMG1 DPF3 HIKESHI EEF1AKMT4-ECE2 PTPRN2 LARGE1
Column: nihpp-2024.01.17.23300238v1.nxml-Table_2-Gene

Paper: PMC10827272
